Paper: PMC11035808
Gene lists read by software from the paper's tables and supplementary files (Rummagene). Names were converted to human gene symbols, whatever the organism studied; row order is not kept.

Column: DataSheet_1.docx-2-Name
Genes (5): GLS2, SLC7A11, GAPDH, DPP4, CD274

Column: DataSheet_1.docx-3-Abbreviation
Genes (24): SAT1, GLS2, TFRC, NFE2L2, RPL8, FDFT1, ATP5MC3, CARS1, NCOA4, ATL1, HSPA5, ALOX15, EMC2, SLC7A11, CDKN1A, FANCD2, DPP4, CS, CISD1, MT1G, HSPB1, ACSL4, GPX4, SLC1A5
